Source: Rummagene, which extracts columns of genes from supplementary tables. Genes are given as human symbols even where the study used another organism, and not in the table's order.

Genes (5): PPARA, CCL2, ACOX1, FAS, NLRC4
Column: CJGH2021-8894685.nxml--Name_of_genes

Paper: PMC7843185
